Paper: PMC12311176 (part 2 of 3)
Gene lists read by software from the paper's tables and supplementary files (Rummagene). Names were converted to human gene symbols, whatever the organism studied; row order is not kept.

Column: 41408_2025_1333_MOESM2_ESM.xlsx-Table_S8-Unnamed_7
Genes (928): ZNF135, BLK, GVQW3, ZIK1, F8, SH2D2A, SERF1B, CDC25B, ZBTB17, ZNF71, RHOB, SANBR, DPF1, C20orf96, SEPTIN3, HLA-DQB1, RAPGEF2, ZNF74, NETO2, HSH2D, SEMA4C, IRF8, NUDT8, MTCL1, TUBB2B, SLC2A4RG, TSPAN2, PKN3, LRRC8A, GRIK3, DLG3, FGFRL1, MIDN, TCEA3, MARCKS, JAML, PEG10, CDH24, CCNG2, ILDR2, CLEC7A, ST3GAL2, ZNF219, SMTN, CEP68, SERPINB6, FCRL5, RAB15, CTNNBIP1, CASTOR2, SH2D3C, ZNF704, TEX9, ITPRIP, DRC10, SCCPDH, MAD2L2, FAM168A, ZNF48, QPCTL, HLA-DMB, EGR2, ZNF804A, HAGHL, ATN1, NKD2, PCDHGB5, CD74, KLHL25, FNBP1L, NT5C3B, CRYBG3, DUSP5, PACC1, CDIP1, ZNF354C, ASRGL1, RNASET2, WNT10B, CCNJ, BACH2, ETS1, SIX4, HIPK2, RND1, SH2D3A, ARHGEF40, KIF3C, QSOX1, TSPYL4, RAB43, ANKEF1, PLIN2, CEBPA, ZNF627, SYNPO2L, PGM1, HLA-DQA1, TESK2, SWAP70, FABP6, RBMS2, TFEC, ZFP37, ARHGAP32, FSCN1, COTL1, ZNF428, MPST, BCAS4, IKZF4, PSD3, RHOH, ADGRA2, SYK, PLEKHA8, PLEKHB1, IKZF2, ADM, NEURL1B, MTSS1, NBEAL2, HOMER3, ALG14, PTP4A3, RALGAPA2, PACSIN3, DLL3, LRP5, SSR1, ENAH, PPP4R1, ANO8, GPSM1, HBEGF, FOXN4, PTPN12, LMNA, MYOM2, GLI1, DDIT4, CLIP2, ZNF432, KCNJ4, ADD2, PDGFA, LIPT2, TP53I11, LATS2, SESTD1, PTBP2, DLGAP4, ZNF669, MSH5, STK38L, LAMA5, NEDD4L, IGSF3, CDK2, SEL1L3, ROR1, GPR132, BCL9, HEY2, EMP3, PTOV1, PODXL, ZFYVE16, ULK1, ARK2C, VLDLR, CAST, MAP4K4, MBOAT2, SERPINH1, SERAC1, EFNA4, RFTN1, CMTM7, PRAF2, SLC66A2, MAP2, SLC29A3, SPTBN2, MCRIP1, PEA15, DUSP16, BEND5, PLEKHA1, IL19, MLKL, EXT1, MTCL2, FGFR1, KCNA3, LMO7, S100A1, ZBTB10, PELI1, RCBTB1, RHOF, SNRPN, AS3MT, ZSCAN16, NUTM2D, NATD1, PRR36, CASK, AFF3, STIM1, CAMK2D, BOLA3, HABP4, SPINT2, PCGF5, MSANTD3, TLE1, CREG1, ZNF524, ZCCHC7, LY6E, CNIH2, MYD88, CCDC141, DNAJB2, FADS3, MOB1B, KDM6B, RCOR2, LCK, ADARB1, PLP2, CHST7, DHCR24, FBXL16, STRIP2, SNN, PROX1, FAM163B, PPP1R13B, NUAK2, PCDH9, HLA-DRB4, PTTG1IP, PHC2, EGLN3, JAM2, NACC2, CADM4, TOB1, POLB, RNLS, FMNL2, POLR1H, DOK1, CCNJL, SOX11, SSTR3, HDGFL3, TFRC, NRIP1, PHC1, ERO1B, RAVER2, SEC61B, GFOD1, RTN4RL1, STK10, ZNF583, HSPA2, CRACD, PXMP4, FDXR, BCR, DRAXIN, ARHGAP21, EPS8, CTPS2, ARHGEF17, ADGRD1, JAG1, MSANTD3-TMEFF1, AACS, RTL5, MGAT5B, RHOBTB1, RNF144B, ARHGEF25, AMOT, TCAF1, ZNF562, FOXO3B, FMN1, TIA1, ZNF362, PGM2L1, ZNF260, ZFC3H1, ERV3-1, FADS2, CORO7, FGD2, SVIL, CCDC136, MX1, TTYH3, FLNB, ZNF629, P2RX5, PRKD3, PCDHGB6, STX3, NINL, RUBCNL, CHD7, RIOX2, PHACTR4, KLHL23, CARD11, LAPTM4A, NAIP, GLUL, PIMREG, IL23A, DOP1B, SELENON, XBP1, MMD, CYTH3, DCLK2, TMCC3, IL12RB1, LY96, NCF1, ST6GAL1, SSUH2, ZNF84, KSR1, HRH3, PILRA, TMEM150A, CD69, S1PR4, SORT1, STS, PKD2, IGLL5, ZNF286A, PIK3R3, PYGM, CACFD1, TMEM132A, PLEC, TMEM184B, AHNAK, JUP, CTTN, VGF, EPSTI1, LRRC61, STEAP3, APOL6, TOX2, SLC16A6, P2RY10, SPATA20, STXBP1, ZSWIM4, MGAT4B, DERL3, GPRIN1, SPRY2, SEMA4A, ZNF608, PRMT2IP, CPEB4, TCL1B, ZSWIM6, RTN4RL2, GTF2IRD1, ZNF443, ASAP2, MINPP1, ADPRHL1, CUX2, RALGPS1, PLEKHG2, DHX16, GJC1, CLSTN3, ZNF737, SLC25A25, MARCHF5, CCDC163, CCL3, TBC1D16, UMODL1, NOVA2, HYAL2, BTNL9, ARPP21, ELL2, KCNN3, TRIB1, PFN2, HIF1A, SMAD1, PDE1B, CD86, FOXO1, PPM1E, C18orf32, LRIG1, TFB1M, ZBTB46, AUTS2, EVL, ZNF610, FADS1, RHOBTB3, CPNE2, ITM2C, SPIRE2, ZNF708, RGPD5, OSBPL3, WDR86, PDE4B, FOXC1, CDC42EP4, LZTS1, OAS1, FXYD5, ZNF660, MEX3A, SUOX, ABCC4, EPB41L4B, CD37, NR1D2, LOXL4, SGMS1, ITGA3, TPM4, TAX1BP3, TRIM34, FMNL3, HRC, KIF1B, KYNU, DOCK4, CBFA2T3, VGLL4, ASMT, DMD, CIITA, RTKN2, MYBPC2, EGR3, RGS12, GPD2, ISG20, DDB2, XXYLT1, HILPDA, RTL8C, CTNNA1, ZC4H2, RIMS3, PCDHGB2, SESN1, TMSB15A, SLC9A7, TAP2, INHBE, APBB2, EEA1, CSNK1E, TNFRSF19, INF2, RAB40B, PLCG1, CARNMT1, GRAP, NR3C1, PELI2, TNFRSF1B, EAF2, OCLN, ANKRD37, SEC24D, CASP6, APOL3, MARK4, HSPB1, NAAA, EDEM3, PLEKHG4B, ZNF670, TPST1, RADIL, DAPL1, SATB1, ITGB7, LIX1L, CACNB3, DAB2IP, TRAF4, HDAC9, RAB39B, SLC2A5, EEPD1, LHFPL6, ZNF519, PHETA1, MARCKSL1, SLC4A8, TNFRSF13C, HLA-DRB1, ZNF195, OCIAD2, NFIA, TET1, PTAFR, FKBP11, ATP6V0E2, SAMD9L, SYNPO, TLR7, VEZF1, IFT22, VASH2, ALDH2, RAC2, PRKCG, KIAA1549, ACTA2, LDB3, KHK, RBM47, HLA-DPB1, ZNF606, ARFGAP3, MAP4K1, NQO1, TMEM134, PDE4DIP, ZNF853, ZNF713, FYN, SYNRG, TNFAIP3, LY86, HLA-DOA, ADAM19, TENT5C, NFIX, RIMKLB, CD9, CHN1, CYTH2, ARHGAP24, GPR153, RTL6, PCBP4, KCNJ12, PCSK1N, NTN3, CAMKV, TP53INP1, KLHL24, MFHAS1, APOBEC3H, RASA4, IDH3A, SMN2, ZNF184, MYH10, KLF12, FCHO2, JAK2, ZNF618, SLC12A6, AKT1, NCK2, IL4R, ABL1, RECK, STARD3NL, GNG10, CHPT1, FGD6, SPSB1, GAMT, BAZ2B, HSD17B8, CKM, MVB12B, VWCE, ATL1, MFGE8, TMEM237, SLC25A23, TESPA1, GBE1, RNF146, PNRC1, SYNGR2, RHEBL1, ZHX2, ZNF730, KIF19, MATCAP1, ABLIM1, ATP2B4, MEX3B, GPR183, PIEZO1, PXYLP1, TIMP2, SNAI3, SIRPA, TNFRSF21, SYNJ2, PIP5K1B, DEPTOR, SEMA4D, MCU, LGMN, CHCHD10, ZBTB42, ZC3H12D, HDAC7, PTPDC1, GRN, PNOC, HMGB3, METRNL, ZFP36, KIAA1958, JADE2, CSRNP2, PXK, ZFTA, FHL1, CDK2AP2, BLVRB, ADORA2A, GPM6B, RASL10B, TRPV2, PLSCR3, SLC16A7, PIP5K1C, BDH2, CCDC126, GOLGA6L9, GOLM1, CAMSAP1, STOM, F2R, RIPOR1, ETHE1, PRDX2, NCR3LG1, DENND1B, CTBP2, SAMD10, SQLE, PCGF2, TST, PTPRO, SIDT2, KLF9, WSB2, ZNF93, PIK3C2B, TNFRSF18, DNAJC5B, NR4A1, HLA-DPA1, CAV1, SDCBP, CGREF1, SPON2, ZFP36L1, GCHFR, SMAD7, CHRNA5, SLC6A9, APOBEC3C, ATP7A, CTIF, GPC2, CCDC110, PAK1, ADGRG5, SKOR1, PREX1, ALG2, SLFN5, CTSZ, IFI30, AXIN2, ANXA4, NUDT11, JADE3, BRD3, SLC25A24, CAMSAP2, RCBTB2, MYO1F, MATCAP2, TGIF1, AFAP1, RNF122, GNG4, C14orf132, SLC29A4, HLA-F, JAG2, ZMYM2, PHLDA3, CCDC78, TGFBR1, POLD4, ITGA4, WNT7B, MAN1C1, H6PD, RPS9, PLEKHA2, EPN2, XKR8, ZNF821, DTX1, ZNF234, NUGGC, FCER2, REM2, CDK6, FLNA, LGALS9, GALNT2, SMIM14, KCNN1, DBN1, ARMC9, IRS1, TRIB3, SLC2A13, ZDHHC14, ERRFI1, ARHGEF11, ZFP14, INSM1, FSD1, OGFRL1, PTK7, RNF24, TMEFF1, KLHL13, ACVR2B, FAM194C, VANGL2, TSKU, LDB1, HAP1, DYRK1B, CD276, GFOD2, GIMAP8, ZSCAN18, PRICKLE1, SLC25A29, SIAE, PPARGC1B, DDAH1, SCD5, AMOTL1, PLXNB1, TAF9, YPEL5, TRIM36, SLC25A20, B9D1, CCDC92, RCN2, RPS27L, PECAM1, COL24A1, MEAK7, MEX3D, POLR3G, SNX9, PON2, C1orf198, GPR160, UBTD2, BCAR1, HLA-DQA2, MDK, RGL1, ZNF117, MYCL, CD4, MAGI1, NEK6, SLIT1, GSTA4, RAB3B, TYRO3, KIAA0232, CHST14, ZNF32, ID2, FAM156B, TP53INP2, SPMIP7, RASSF4, FAS, SERINC2, ZSCAN9, HCK, BEX3, RGS2, MXD4, FARP1, PLXNC1, KDM5B, CTXN1, ZNF695, TMSB15B, PPP1R18, CDKN1C, CPT1A, BACE2, FLT1, NECTIN1, LLGL1, EHD4, CNN3, SIM1, COPG2, PACSIN1, EML2, DENND5A, MARCHF8, TLR4, DHRS7, PLA2G2D, BAIAP3, FAM171A2, BANK1, SLC25A42, INPP5D, KLF6, APOBEC3B, IFFO2, SBK1, RAB11FIP3, BTG2, CDK5R1, DOCK10, CST3, DNMT3A, CRIP1, SLC37A1, H1-10, TSLIG3C, ZNF664, TAP1, WWC3, STAG3, PRKCB, PAX5, FAM89B, ATP8A2, FHL3, IDH2, GJA3, TMCC2, GPRC5C, ICAM5, NREP, STMN1, DDN, PLAUR, CORO2B, ACSS2, ACY3, HLA-DRB3, CORO2A, ESPNL, BHLHA15, DENND2A, PCTP, HSDL1, CDC42EP3, CD24, YPEL1, PFKM, DACT1, CNR1, IP6K2, RNF130, PHYH, MAPK8, ZFYVE9, REEP1, NUCB2, LMBR1L, SSR3, ZNF358, MEGF9, ZSCAN2, TMEM44, SEMA4F, KDM1A, IL10, KLHL14, TUBA1A, UBE2E3, WDR91, SLC45A4, CDK14, KMO, MLLT11

Column: 41408_2025_1333_MOESM2_ESM.xlsx-Table_S9-Unnamed_1
Genes (919): FZD8, SPIN1, TMEM131L, DYNC2I2, SMARCAD1, TSTD2, DYNC1H1, EMD, HDGFL3, CEP68, SLC35B2, KCNN4, NME7, ACAT1, CD69, CASP6, NDST1, DHX32, ZNRF2, IGSF3, COASY, KANK2, ZNF627, ARHGAP17, NPM3, TYMS, DZANK1, SLC25A21, LRP5, JUP, PIK3C2B, ANKRD6, WASF1, PRDX2, AIM2, RHBDD2, ARHGEF2, ZFYVE1, DTNA, SERPINB9, MINAR2, CMC4, CYTH2, KDM2A, IL10RB, IMPA2, BNC2, ZNF528, ZFP69B, ZSCAN2, MDGA1, CCND3, CDK2AP2, SLC25A24, RNF157, CTTNBP2NL, FNBP1L, TGIF2, ATL1, EEIG2, SLCO2B1, DACT1, SERINC2, FBRSL1, TES, RNF122, IL13RA1, C1orf54, ZNF764, RHOB, TUBB4A, CNOT8, PKP4, PLAU, KLHL6, MRPS18B, PLXNA1, RMDN3, MCEE, ARHGEF40, SBK1, GK5, KLHL25, IFIT3, JADE1, PDE10A, TMED8, CADPS2, PCDH18, SHF, TMEM184B, KIF21B, CHST9, KLHL24, APEH, KDM4A, PARP16, BMF, PSME2, MEX3D, ABCB6, MAN1A1, ZSCAN16, MICOS10, TSPAN5, NUMA1, PBXIP1, EPOP, C17orf67, PIK3R3, TMTC4, MARCKSL1, OXSM, TIMP3, TTC3, LPGAT1, KIAA1671, ADAM17, ARHGAP18, GUSB, BCAR1, CDC20, SMARCC1, MYCBP, SVIP, SMOX, PPIB, TGIF1, MOSPD3, DOCK6, NT5C, C9orf40, CREB3L4, BDH2, BDH1, CACNB3, GALNT8, ARL17B, AKIRIN2, ZNF48, RCN2, MAP4K1, ZFP90, OGFRL1, SVBP, EMB, GBP1, FBXO8, TAX1BP3, SESN3, SPOCK1, SIL1, HPRT1, PLEKHG2, SLC29A3, CTNNA1, ARHGEF17, NDUFS5, STEAP1, SEPTIN3, SSX1, DLGAP4, AMOTL1, BEND4, ZNF362, NIPSNAP1, MPST, MGST1, CHPT1, AASS, MAST1, ANKDD1A, SVIL, GJA1, MXD4, ZBED5, HES2, ZBED3, CASTOR2, ULK1, ABCB4, TNFRSF19, SLC7A7, PGBD2, SPART, TNFSF13B, ARHGAP5, KIDINS220, NBPF20, TROAP, ASL, DBN1, LAPTM4A, GOT1, HMCES, ZNF579, ZNF184, NXN, USP22, ZSWIM4, RTL6, ANKRD10, PTPRN2, PAIP1, EFNA4, TGFBR1, GFI1, GLCE, BKGD, PPP4R2, ATP7A, ZNF549, SUSD6, SNAPC2, PBRM1, CERS6, YTHDF2, CD24, MEI1, IGF2R, PHF2, RAB11FIP4, RGS19, RHOBTB3, ZNF33B, PIMREG, ARID5B, ZNF92, ZNF146, SOD1, RELL2, TUBB2B, SSBP3, FAM168B, CNIH2, LGALS9, TP53INP2, CHMP1B, HIP1R, HDAC2, PHF6, TMEM200A, LMBR1L, MLLT6, CHD7, CNR2, HIP1, ZNF140, MYCL, SH3PXD2B, FCGRT, CBLB, DLG3, BCORL1, ZNF668, PRELID1, RNF24, MSC, SLC39A6, STAMBPL1, ZNF431, ZNF8, C16orf95, ZNF85, ATP5MC1, RAB11FIP3, SLFN5, LHFPL3, ZNF629, MARCHF5, CAPS2, PIP4K2C, MRPL17, ABHD14B, CRTC1, RNF144A, PPDPF, LRRC8A, ZNF117, CRACD, RASSF2, RAB11FIP1, HOMER3, SUN2, ZNF708, HSD17B8, COPS7A, GYPC, SDC3, PIR, BACE1, ZNF804A, GPR161, ATP10D, DGKE, GLUL, ZNF84, CBX2, MUTYH, HYAL2, RPS6KB2, MEX3B, NDUFV1, SH2B2, ALDOA, CNR1, PHF20L1, GARIN1B, TTYH3, AK3, CBLN2, GBP5, METTL8, MTCL2, SMARCA4, CTPS2, USP49, BICDL1, OR2I1, OBSCN, PBK, LRP1, ZFP62, PCBP4, FBXL7, ENAH, ZNF254, ABLIM1, UGT2A3, TOX2, BOLA3, SNN, ACAP3, FDXR, IMPDH2, CSRP2, ZSCAN21, GLIPR1, FAH, TCF4, APLP2, GJA3, PLEKHB1, PPP1R14B, CD276, ZNF506, DPF2, CHCHD10, MEGF9, ZSCAN29, PIGR, ZFP64, SLFN12, SPRYD4, ZNF71, SNAI3, ZNF493, ARSD, CDR2L, RND1, TMEM14B, RPAIN, CA2, RNF146, SLC36A4, HAPLN3, UNC13C, REPIN1, ZNF529, CDC42BPA, AGPAT4, ZNF444, ARL6IP4, LDB1, PDE7A, PLEKHG5, XPNPEP1, KLF11, KLHL13, ZRANB3, FZD2, EHMT2, BLK, PAX5, NOTCH1, YPEL1, ZNF276, MLLT11, SAMD14, UBD, DOP1B, COQ3, FAM169A, GTF2IRD1, SLC37A1, FSCN1, ZNF3, CCND1, ARRDC3, PLAUR, SLC35E2B, SLC2A5, UROD, PLCG1, SPC24, CEP131, GCNT2, FAM89B, IL16, PINK1, CAB39L, ZNF480, RPS17, CADM4, PFDN6, DHRS4, DNAJB5, SECISBP2, RGS12, MPC2, PRRC2B, NFE2L3, PTGR3, GPR18, AJUBA, NATD1, PSMB10, FKBP7, TBC1D16, TIMP2, PHACTR1, SPATA18, PKIA, AHDC1, GPRIN1, ZC4H2, MACF1, GDF11, C2CD3, UBE2E3, PACC1, ZFYVE9, MIDN, CRELD2, HDAC9, PHC1, ZFAND5, CPEB1, PCDHB2, GNL1, TCF3, ARK2C, HDDC3, MRPL57, ZNF124, CCNJ, TIE1, ATP5MC3, CISD3, ZNF566, TNKS2, ARHGEF6, IFI35, VASH1, ATP11A, OPN3, DHRS1, VAT1, AHCYL2, EIF4EBP2, POLD4, DNAH1, PCMTD2, PRR5L, SNRPN, C14orf132, RNF167, AHCY, TPM4, SLC25A5, CILK1, BAMBI, UTS2B, WDFY1, YPEL5, IRGQ, TCF19, TMEM237, PCOLCE, ZBTB39, PAFAH1B3, CTSZ, IP6K2, RALGDS, DAGLB, TMEM94, CDKN3, TIA1, BCL7A, FAM171A2, PSTPIP2, COL19A1, RABEP2, FGD6, HOXB3, DUSP15, HLA-DMA, LYPLA2, BORCS5, CCNA2, KANSL1, PUM1, VEZF1, ZNF260, TYSND1, SS18L1, MAP1B, PARP11, ZSWIM7, BPHL, TOP2B, CDC14B, GPR153, SYNGR1, EML2, GRN, FOXN3, FURIN, CPXM1, EEIG1, CENPV, AMACR, SYNRG, MAP4K5, ACBD4, CITED2, ZNF195, NISCH, CALCOCO1, FGF2, POLB, PHF14, CELSR1, MRM1, TBC1D22B, BCKDHB, FN1, CENPN, FAM117B, GNG2, NMT2, SLC25A29, FGFR4, MLXIP, ACVR2B, PTTG1IP, BRD3, SCD5, ANK2, KCNK5, FAM171A1, HINT2, CTNNBIP1, CKAP4, ZNF664, ZNF606, TP53I3, TP53BP2, PGPEP1, DDAH2, CYFIP2, BRD2, ZNF766, MCAM, PHC2, PGM1, MMP15, ZNF670, DHRS4L2, HPS1, DAD1, H3-3A, CYC1, JADE3, NAGA, ZNF680, SH3GLB2, APPL2, KIFC2, IL18BP, INAVA, YWHAQ, H1-10, ZNF189, PLEKHH3, GIMAP8, HIC2, PLSCR3, CHST4, TP53INP1, MATCAP1, SF3B5, FAM149A, ANKRD50, CHML, TUBA1A, EMG1, KDM1A, TMEM132A, TRIM46, LZTS2, MCF2L, PLEKHA8, SEC22B, LRRC8B, NCKAP5L, ZNF66, MED11, SULF1, MYO7B, ZKSCAN1, GPR19, GPAA1, C1orf198, DARS2, ANKRD13B, ELL3, ILK, INPP5F, MEX3A, ATP2B1, NCKAP1L, ARHGEF39, SIRT1, NT5DC1, ITGB1, PRF1, PTOV1, IL17RB, NRARP, RPL22L1, OCIAD2, TRAK1, CDC34, TARS3, TP63, RMI2, NCS1, TSPAN14, ST6GAL1, ZNF430, CDH11, LBH, ZNF253, CACFD1, MARCKS, HAUS7, TUBB3, RUMY1, ECI2, CCNJL, ZNF234, MFGE8, GFOD2, CASZ1, C18orf32, ARRB1, ABTB1, SLC50A1, ZNRF1, FOXO3B, FLOT1, ELOVL1, ZNF219, FHL3, CKLF, DNAJC12, CCR1, ODF2L, ABRACL, FANCG, ZNF562, FAM53B, OXR1, LRRC27, DNAAF2, STAP2, GSAP, PHETA1, NPTN, JPT1, USP47, CEP41, RBM4, GABRB2, REST, TRAF4, ENDOD1, SCPEP1, FGFRL1, RAB43, CACNA1A, ZMIZ2, RTN2, DNASE1L1, IDH2, AP3M2, ACTA2, TLE3, ACTR1A, MBTD1, NTN1, FRMD4B, FRY, SPIB, RFX1, CCDC126, C20orf96, HDAC7, UBL7, PRR36, SLC25A23, NONO, ZNF711, CKB, NREP, BCL9, EHMT1, MDK, GPC2, DAB2IP, GJC1, CTXN1, BCL2L11, SLC25A39, ZNF428, FERMT2, BMP8B, MEX3C, FBXO44, TMEM141, PURA, NLRC3, PCGF3, APRT, PLXNB1, CDCA3, PAX9, AMOT, MAP7D1, CAMSAP1, HSDL2, IFIT2, RTL8C, ZSWIM6, SMARCB1, DGKA, ZNF615, MYD88, ZMYM2, SLC37A4, STUB1, DPYSL3, ZNF32, CAMK4, ATXN7L2, QSOX1, ZHX2, SERF1A, NBEA, CORO7, CTIF, ADAMTS7, PAPSS1, RESF1, NIBAN2, SERF1B, NEMP2, INSM1, VIL1, ZBED1, ZSCAN9, RCC2, FGD3, COQ4, PLEKHO1, TP53RK, EVL, DONSON, SUMF2, SOX11, AFF4, ZNF74, SNX22, BIN1, RCCD1, PACS2, TGFBR3, RRAGB, PATZ1, SOX18, ZNF358, GTF2I, KIAA1958, ZNF548, DBNDD1, SEMA4C, PELI2, BICRA, ARAP2, MDH1, ARHGAP4, ANO8, MRPS25, TMEM44, JOSD2, TMEM260, SMARCD1, RCOR2, DOK4, ZNF440, XRN2, KDM5B, ABL1, NMT1, SEMA4A, BAZ1A, MAP4K4, CCZ1, DUT, MRPL24, HMGB3, MSANTD3-TMEFF1, THY1, ADGRA3, CDK17, DDT, ATP1A3, MXI1, HEG1, NSMCE3, TMEM106C, POU2AF1, ZNF286A, ZNF669, PRXL2A, CPS1, NUDT12, QDPR, UGT2B17, MAPK11, HS6ST1, MALRD1, EFNA5, SEPTIN9, UBTD2, SLC12A7, XYLT2, ATP5IF1, ADAM19, ZBTB33, MOGS, ZFTA, CEND1, SLC25A35, COPS6, PDE1B, HPCAL1, KIF3C, ATOSB, CSNK1E, TLR7, NARF, MYH6, CELSR2, IL23A, RNF44, TMEM205, AKAP9, STMN1, TFEB, ZNF738, PARP15, CDC25B, PGBD1, FERMT1, STARD9, CSRNP2, CISD1, VASH2, ORMDL2, ZBED4, BLVRB, HOXB9, ZBTB17, TMEM107, TMSB10, SETMAR, NFU1, SATB1, FOXP4, RPA3, APLP1, SLC38A2, GPLD1, LAMB1, NCEH1, NDUFB2, MAP3K9, DECR1, VCAN, KIAA1549, GFPT1, ZNF300, TRANK1, SPC25, GSDME, EFNB2, TNFSF4

Column: 41408_2025_1333_MOESM2_ESM.xlsx-Table_S9-Unnamed_8
Genes (1823): CHST4, MAML2, YPEL5, BPNT1, ENDOD1, PLAU, RBPJ, DGKE, RNF157, KIF16B, APLP2, DYNC1I2, RPL18A, RGS12, CLASP1, ZNF219, NEK7, WIZ, TRMT1, ERBIN, EPS8L2, RAB24, TPM1, GPR180, LYSMD2, PRELID1, CACNA1A, PTPRK, KCNA3, ZNF600, FCGRT, S1PR1, ZNF443, NT5C, STK16, TRIM22, ZFTA, HMGN1, ZNF444, CITED2, ZNF45, MRPL54, HCST, CCAR2, ATP2A1, ZNF417, BLK, ASB2, ZNF792, CLN3, PTK7, FZD2, CDK1, PJA1, CEND1, MALRD1, PTPN14, DHX57, PIP5K1C, DNAH9, FILIP1L, CRELD2, CCZ1B, DPF2, ANKS1A, ALMS1, RCC2, RNF146, ERBB2, SH3PXD2B, PTDSS1, LRRC28, DCBLD1, CDIP1, FAM222B, ADA2, TSPAN3, ZNF2, ARL17B, NDUFAF8, NEO1, SERPINB9, TMEM260, HSD17B4, ZNF678, ZNF48, ST3GAL2, DDX24, ZNF615, DAD1, ZSWIM8, SENP7, RPS5, CNN2, KIAA1958, CNNM2, AHCY, CD163L1, SNX3, NRGN, GOLIM4, MYD88, ZNF765, KLF5, H3-3A, COX20, TRIM16, MEX3D, ILK, KLC4, ARRDC3, CTNNB1, HIF1A, HDAC9, GPC2, ITGB1, PRKACB, TUBGCP3, PLXNB1, MICAL1, USP37, JAK2, FERMT1, SLU7, SYNE1, TSPAN5, DBN1, MIA3, PSMB10, FASTK, RP9, MRPL16, RNF24, FRAT1, NCKAP5, SLC26A6, WFS1, PIGB, KCNQ5, ANKRD50, CHD1, ZNF490, PRRG4, EOMES, ERGIC1, LAGE3, DAGLB, KIF24, ABRACL, ZNF627, OXR1, QSOX1, TUBA4A, ZBED8L, GRAMD4, EVL, FGFR1OP2, PIK3AP1, PRNP, SPIB, CENPX, ADH5, LY6E, DGLUCY, ERCC6, WDR27, SVBP, SEPTIN9, GMDS, DDT, POLD4, HENMT1, EVI5, DCPS, NFE2L3, MSC, SEPTIN3, DAAM1, DTX4, UHRF2, TRIM46, ABR, TNFSF13B, SPIN1, NDUFAF4, CALCOCO1, SIVA1, ZNF8, OAZ1, NDUFS7, SPC25, CEP70, CAB39L, ZNF385A, ULK1, ATP7A, KIDINS220, LMO7, ATOSB, C16orf95, RMND5B, OR2T10, CCNA2, CASD1, EMB, PICALM, RCAN1, NDUFB1, EDA2R, GOT1, CCR7, SIRT1, SSX1, MIDN, ZNF254, DCAF4, RFX2, CFAP418, PHC1, PPP1R12C, ERP29, DPF1, FAM53B, SVIL, ZNF273, RAB20, IMPDH2, NDUFB7, TBC1D16, MRPS12, ARHGAP31, SORBS3, RFC2, TPI1, SLC45A3, CDC7, NATD1, CLIC6, ZBED5, MEX3C, MYCL, POLB, ATP5MF, MCF2L, CD276, SPATA7, POLG, TRIM24, MRPL23, PATJ, DNAJA1, IAH1, CYTH2, MED17, ZNF524, VEZT, COQ4, ATRAID, SWT1, CNIH2, ELMOD2, RERE, SH2D3A, MYH6, BEND4, ARID5B, SETMAR, CHMP1B, ZSCAN31, ZFYVE9, GLS, LRRC8A, ZBTB33, KDM5B, CRYM, KLHL13, CA2, FRMPD2, MICAL3, RPS16, THY1, TRIM62, ZNF300, GABRB2, DYNC2I2, PAQR3, ZNF281, MSI2, PCLAF, RFTN1, NCEH1, LRP1, TTLL1, ZNF100, SELENON, SNAI3, CASP6, KDM1A, PAIP1, PPP1R14B, MAP3K13, RNF144A, FOXO3B, SMARCA4, SUMF2, IRGQ, FHL3, GCLM, RND1, ZNF669, ZSCAN21, ZNF506, STK32C, STMN1, MTF2, HDAC7, PBXIP1, RBM7, PLSCR3, CD24, RBM4B, PSMG1, SLCO2B1, ACADSB, ORMDL1, JAK1, TYMS, RPS18, RELL2, ZNF124, TMEM184B, TLE3, MRPL17, YWHAG, ABLIM1, GFI1, UBE2C, ADGRA3, NDUFA2, NKAIN3, NCKAP1L, OGFRL1, GTF2IRD2B, ATPAF2, CCNJ, PGM1, TMEM187, HMCES, TNFAIP1, MEGF9, IRS1, BST2, NLRC3, CCL5, CLDN16, PLBD2, TMEM205, MDH1, RGS19, SH2D1A, USP20, ARHGEF9, PCGF3, PAXX, PRKAB1, ZNF875, AJM1, PIP4K2C, IGFBP4, ATXN7L2, GPR161, CKB, HGSNAT, FURIN, CPOX, SMARCD1, GALNT8, SETD6, PACC1, ZNF189, CEP41, MTFR2, ZNF211, BPHL, VAMP2, ZNF579, TLR7, DBNDD1, PSMG3, RELA, MAGED1, TSLIG3C, ZNF3, ZNF680, CORO1C, BKGD, AUH, LIMS1, ADAMTS7, CHD7, STOML2, IRF2BP2, BAMBI, P2RX5, ZNRF2, LEPR, AP4M1, ATL1, HJURP, SLC35E2B, ZNF16, ZDHHC15, SLC7A1, BCL7A, FGFR4, PIR, SLC38A2, ECI2, TP53BP2, NOTCH1, PHF2, USP31, GTF2IRD1, TIMM13, WASF1, ZNF549, BCL9L, ZNF529, LDLRAD4, ADCK2, RFC3, RAB43, SYPL1, TOGARAM1, PELI2, GDF11, ZNF773, OCLN, ZNF606, CISH, GLYCTK, IL32, A4GALT, NPIPA1, CDKN2D, RUMY2, MRPS24, CCDC92, PHF7, AKAP9, EMG1, F8, INSM1, GNB5, RPS17, UBAC2, GABARAP, USP22, STAM2, PRPF40A, TMA7, GRAMD2B, AIM2, GPN2, ZNF74, SUSD6, CCND1, UBD, RTL8C, KLHL6, MAST1, BTNL9, KIAA1586, SLC37A4, NXT1, ZNF117, GFPT1, TGFB1, BACE1, C6orf47, LGALS9, PDLIM1, ENTPD2, ZNF362, IL23A, GALNT2, CPNE7, DUT, RABGAP1L, MTLN, RPS8, BLVRB, TMEM208, CMIP, EMX1, OXLD1, SAMSN1, MARCKS, ANP32B, TBC1D30, MT2A, CCDC171, TUFM, H1-10, MRPL53, LYN, EHBP1, RBM4, SCD5, POLE4, HAUS4, EIF2D, TMTC4, ASAH1, TMEM237, CROCC, PTPRM, BAG3, APRT, ATP5IF1, UBL7, RNASEH2C, PHF6, SEC22B, VASH2, UQCC3, TRIM5, HINT2, PAK6, EFNA4, LRRC14, HIC2, RBMS2, RMI2, RCN2, CELSR1, HEG1, SMARCAD1, PTPRN2, RPA3, ZBED4, FNBP1L, RPL36, CCND3, IL3RA, SGPL1, PAPSS1, RPL23A, LYRM7, E2F4, FRY, AHCYL2, TUBB3, CEP68, CDPF1, GJC1, ARHGEF17, TGFBR3, POLM, BIN3, CDR2L, TXNDC11, METTL8, GMIP, SMIM13, TFDP1, ARPC1B, CETP, AUTS2, CCR1, ZNF268, GRIK4, TOMM6, KIF3C, TWSG1, AMMECR1, GPR153, ARHGAP4, GSDME, CADPS2, GTF2B, PRXL2B, SSNA1, HMGB3, NPHP3, EEIG1, ZNF274, CHL1, SIGMAR1, NUDT2, CCNJL, ANXA1, MND1, TMEM107, ZBED3, PIF1, PTGR3, IGF2R, ABTB1, BCAT1, NEIL3, ZNF260, WARS1, RAD54B, CD101, KLHL18, GUSB, COP1, CADM4, TANK, BATF3, RIPK1, MZT2B, EDARADD, CRYBG1, CKLF, TMEM223, ZKSCAN1, CDH10, ZSCAN30, ARL6IP4, APOBR, DZANK1, DXO, TARS3, MINAR2, ACP2, MEX3A, TCAF1, CISD1, MAP1B, BNC2, ILRUN, MRM1, CCP110, DDX6, SNRPB, NREP, C5, UXS1, LRP5, RBCK1, TRMT13, NDUFV1, SAMD12, SOD1, PRXL2A, FEZ2, BCAR1, SATB1, ATP6V1D, EEF2KMT, TXNRD1, ZHX2, BTG1, PLCD3, RHOBTB2, IFIT5, PAFAH1B3, TP53I3, ZNF253, TRIM71, CDK2AP2, PXMP2, CCDC74A, ZNF71, PLCG2, EBP, ZDHHC23, SRR, CTIF, DLGAP4, ZNF462, POGZ, STAP2, PLCG1, GSDMD, GLIPR1, CBLB, GSTK1, MACF1, RRAGB, CAMSAP2, MAN1A1, PPP1R16B, BCL2L11, AK2, MYH10, PLTP, METTL26, LPXN, FBXO33, ZC4H2, CPNE2, MYO3B, DYNC1H1, SHF, TSTD2, MAPKAPK5, PCMT1, C12orf57, DPYSL3, EIF3K, C8orf88, KIF18B, CMPK2, ZNF440, PGD, MATCAP1, PVRIG, FAM171A2, CEACAM1, C1orf198, MCRIP2, SLX1A, VPS4B, ZBTB18, PHF14, TFEB, SNRPN, KIAA0586, FN1, PACS2, SF3A1, NUDT21, ZC3H10, ARID1A, ALDOA, HOXB9, DLG5, ZFYVE16, RPL41, AP3S1, HDAC2, GBP1, RBFA, SLC37A1, ITGA11, BANF1, SLC25A28, MUTYH, TOX2, SVIP, MTREX, SP140, RNF103, LONP1, PPP1R35, TM7SF2, SMDT1, MYO5B, CSNK1E, IRF4, ZNF772, ASF1A, TMEM106C, SLC38A12, PBRM1, LAPTM4A, PEX3, FRMD4B, CHD4, PHACTR4, ZNF711, SLC25A21, ITPRIPL2, DDX52, CTSD, TDG, IRAK1BP1, CHTF18, TARBP1, CUEDC1, ANKRD28, ZNF140, GPR171, CHPT1, XPNPEP1, HIRIP3, NPR3, DNAJC1, ATRNL1, FBXO8, PIK3R3, PAPOLG, WWTR1, GJA1, TUBB2B, SMTN, MCAM, NDUFS5, IL6ST, LSM4, PIMREG, ABAT, ADISSP, NUDT8, EIF4G2, PERP, GLCE, CHFR, BAZ1A, ARSD, NIBAN2, MLX, ZSCAN9, NCAPG2, SUV39H1, ATL3, IFIT3, PLXNA3, TIMM10B, GIMAP8, CDK8, MRPL24, NAPSA, FANCE, SPRY2, ARG2, SLC44A1, SLC16A7, SLC39A6, PIBF1, VCAN, HLA-DQB1, SLC25A19, MRPS26, MAGI1, STX7, ABCD2, MEA1, PGBD1, PIDD1, ZNF430, NHLRC3, NAPRT, FGD3, ATP5F1D, NBPF3, MXD4, RUMY1, TMEM131L, NCAPH2, BMPR1A, KMT5B, SERINC5, OTX1, RUMY4, FAM89B, CORO1A, MACIR, ATP1B1, PDE10A, HS6ST1, NBPF26, SNX33, ZNF513, TIE1, SLC12A7, MKI67, AMIGO2, DMAC1, NXN, DGKA, VPS72, TTYH3, POLQ, PTX3, MEX3B, LRRC8B, PPEF1, ARHGEF40, GMPPB, FAM117B, NCKAP5L, GSTM1, TMEM184C, HMG20B, MEGF8, ZFAND6, MRPL21, EML3, ATP5ME, ZNF518B, CPEB1, EEF1AKMT4, TMEM38A, ZFHX2, ZNF611, RINL, ZDHHC9, MPC2, NEK8, YLPM1, PI4K2B, SLC25A12, BCL9, YWHAE, GTF2H4, ARID2, ZNF629, ARHGAP18, DPYD, SLC29A3, HYAL2, TUBE1, FANCD2, DHFR, NEMP2, MRPL57, ADAM17, C9orf40, FAM110A, CDC42BPA, CASP8, POLR2J, ZNF181, EMC7, TMEM14B, RAP1GDS1, MAPK11, STRIP2, TFDP2, TYW1B, MGAT4A, ZSCAN32, MICOS13, CENPN, CAPS2, IL12RB1, IQSEC1, SSX2IP, GOLGA8B, NOSIP, PSTPIP2, CNR1, TRMT5, CKS1B, OR2I1, RNF122, SOX18, DALRD3, PLEKHB1, VIPAS39, CT45A3, CHCHD10, ZNF766, ZYX, CHML, EGR2, PTP4A3, ANTXR2, GAPDH, PHACTR1, GINS1, GPRIN1, METTL23, DENND10, ARPC5L, TOMM5, TMEM94, NOL8, PFDN6, NOMO3, ANKZF1, LDHA, SLC4A7, MRPS34, TNRC6C, HPRT1, CRTC1, USP24, ZNF493, PRR14L, C20orf96, NDUFC1, PARP15, CR1, CDCA5, NBEA, ACAP3, EPHA6, MMAB, GPI, TAF7, IL17RB, PLP2, ANO8, HIP1R, NONO, GLI1, DHRS13, KIAA1549, AJUBA, NME2, CHST7, ERRFI1, IL16, C21orf58, SLFN5, SDC3, RIGI, GGH, IL10RB, ZNF416, PLCD4, ZNF134, NUDT22, MGST1, COMMD8, TYSND1, SHCBP1, VASH1, HNRNPH1, ACVR2B, MRPL39, SAMD14, ZSCAN16, COX8A, NRARP, SAC3D1, WDR4, KLF11, LSM6, SLC25A24, TMEM178B, MRPL41, CLSTN3, ZMYND8, MARVELD1, EIF2S3, PDE7A, HIP1, MZT2A, SPOUT1, CHCHD2, RAB11FIP4, XRN2, MTHFD1L, MYL5, TRABD2A, KPNA1, EPOP, FGF2, KCNN4, BTBD7, SLC8B1, VAT1, TMCO6, AP3M2, ZNF225, OSBP2, PHC2, ZDHHC12, CEP131, FAM227B, PRDX2, USP47, NCKIPSD, HNRNPLL, ZBED1, NTRK2, ZSWIM6, SLC25A5, ZFP1, JUP, ARRB1, CILK1, CDT1, ZNF468, MINK1, NIPSNAP1, ATP11A, SPCS1, NAA80, MCEE, ZNF562, PCOLCE, TTC3, ZNF737, PSME2, TP63, OCIAD2, NRXN1, CBLL1, CLIP2, YPEL1, CBX1, ZNF84, MTCL2, HOMER3, CTNNBIP1, FKBP7, TGIF1, TMEM60, GPSM3, ZNF436, FXYD2, MBTD1, EMD, ST3GAL5, EMC9, HFE, ODF2L, CACFD1, TTLL4, CMC1, PSMG4, ACSF2, GNG2, PLSCR1, CT45A6, CYC1, KAT6A, VEGFB, NME1, RCN1, CT45A10, GADD45GIP1, RPL35, CSRP2, EPB41, SMARCB1, ADPRS, PRPF6, ANKRD6, CAPRIN1, DDX39A, SESN3, MRPL40, DNAJB5, CYREN, DLG3, SULF2, ADAM19, FREM2, LYPLA2, CCDC126, RASSF1, ARHGEF2, CRLS1, RAB11FIP3, NBEAL1, CTTNBP2NL, TEAD4, IFT43, TNFSF13, RBX1, C14orf132, ZBTB39, WDR62, MAD1L1, NRDE2, PCGF2, ABL1, FCMR, AHDC1, RUSC1, NAA10, FAM149A, DTYMK, PGAM1, BICDL1, LBH, PPFIBP1, RHOBTB3, PPP3CC, ERMP1, MOSPD3, RTL6, SLC25A4, GHR, FOXN3, NCAM2, CDC20, ATAD2, SLC25A29, HOXB7, NCS1, STAMBPL1, HDGFL3, CCZ1, PLEKHG5, ZNF227, TCIRG1, DACT1, CDH11, MSANTD3-TMEFF1, TFR2, HACD4, LZTS2, SLC37A3, NPHP4, ZNF528, SYNGR1, IBA57, POU2AF1, COMMD4, HMGB2, MPST, THAP2, ZSWIM4, PAX9, SBK1, VPS37B, LAMB1, FBXO43, RIMS3, PTTG1IP, ATP5PD, PHETA1, CBLN2, ANKRD13B, ITPRIP, DUS1L, DPH1, TNFRSF19, TAP2, ZNF358, NDUFS3, AK9, CXXC4, GALNT14, FGD6, KANSL1, MOCS1, OIP5, FBL, ZNF44, COL19A1, PFKL, MAP7D1, MYO7B, PDE5A, SPANXD, AMOT, PACRGL, BDH2, SLC10A3, FAM171A1, UCHL3, PLEKHH3, SPA17, CDCA3, TNFSF4, SF3B5, TROAP, SPC24, VEPH1, ZNF276, TRAK1, DOP1B, DNAJB6, ARHGEF25, CASP1, ID2, PDP1, AP2S1, PURA, SLFN12, GBP5, RB1CC1, CNOT6, DNAAF2, TMEM132A, SLCO4A1, FHOD1, ZNF616, PARP11, ANK2, CBX2, TUBA1A, HNRNPH3, PIK3C2B, TFCP2, SMARCC2, SLC25A23, AMOTL1, TBL1X, SERF1A, USP49, RILPL1, REX1BD, PRR5L, LDB1, CDK17, PLEKHA8, ZNF184, RHOB, RABL2A, HAUS7, C21orf91, KLHL25, IDH2, JOSD2, NEMF, PRRC2B, C1QTNF3, ZBTB12, ASL, ICA1L, SYTL2, SUPT20H, MARF1, UQCRQ, SMARCC1, DOCK6, FZD8, DECR1, COPS7A, CEBPD, ZNF431, LSM7, ANKRD36, ZNF302, GLUL, MDK, RANGRF, SDHAF1, PCDH18, ZNF429, LMBR1L, MAP4K4, NLN, SNX22, IP6K2, HPSE, ZCCHC7, HOXC4, DENND2D, FERMT2, UBE2H, PLAUR, JPT1, GJA3, RHEBL1, TSR3, MRPL12, DTNA, CXCR4, KRABD3, SMG9, TEX30, RCCD1, ABCB4, SLC45A4, DNAJC12, KNTC1, PPIH, HES2, TMEM44, UGT2B17, SULF1, NRXN2, RANBP9, ATP5MC3, PLCXD2, SCIMP, ARB2A, SMOX, FADS3, PIGO, C5orf34, ACER2, SPRYD4, ZFP64, PYCR2, PCMTD2, ARAP2, SALL2, TCF7, GPR18, ZNF235, FANCG, ZNF367, SF3B6, PELO, HMG20A, JADE3, RPL22L1, OBSCN, ARHGEF39, CIB1, CYP20A1, LIPH, ATP1A3, FRG1, UGDH, RBM34, GOT2, TEDC1, RIN3, ZFP69B, SLC25A10, FAU, ZFP90, MYL6B, CELSR3, FOXC1, TBC1D8B, STARD5, CERS6, JARID2, NMT1, FOXP4, GAS2L3, TSPAN14, PDE1B, TREX1, STX3, TBC1D14, HPS1, EPHB1, FAM216A, EFNB1, ASAH2B, RCOR2, UNC13C, TIMP3, CENPW, MMP15, MYBL1, TPM4, SLC36A4, PIN4, NAV1, MACROD2, URM1, ZSCAN20, TK1, APPL2, ZSCAN2, NOB1, NMT2, FBXL7, IFIT2, AFF4, ZNF569, NPM3, FANCI, NEK6, ARHGAP17, MYO6, CENPV, NPTN, GSAP, NECAB1, ZC2HC1A, LAMTOR4, AGMAT, SGCB, FGFRL1, NAAA, SMARCE1, PCK2, ZNF664, SNX17, NOM1, HAGHL, WDR90, SCPEP1, CCNA1, PFN1, TTC31, CPXM1, PTBP2, TSEN15, TPGS1, DPP4, PRDX3, CKAP4, BLOC1S1, HACD3, PKP4, RNASEH2A, NR2F2, MYO10, ALKBH5, RASSF2, F2R, NUDCD3, PAX5, DDAH2, BCL7C, GGT1, CNOT8, C1orf54, MRPS16, TP53INP2, SLC39A10, BAZ2B, SNRPG, VIL1, RPS13, QPCTL, ZNF566, KCND2, TGIF2, GPR19, PRR36, GUK1, TIMM29, LMF2, MORC2, PCBP4, OPN3, CPS1, H2AZ1, ZNF264, DYRK2, AURKB, MAP4K1, VCX3B, SERF1B, KANK2, COLEC12, CACNA1E, PPP1R10, CYFIP2, ZNF708, MRPL11, MIF4GD, AKR7A2, UBE2E3, PEG10, RNF44, PATZ1, EHMT1, HHAT, NARF, PUDP, FBRSL1, POLR3K, BMF, KIF21B, HCN3, MARCKSL1, ZNF670, LCP2, KCNK5, BCKDHB, ABHD14A, FLT3LG, COX14, BCORL1, DONSON, PBK, USP11, PUM1, L3MBTL3, CBY1, DHRS4L2, OVCA2, ZNF621, OTUD1, ZNF32, POC1A, SH3PXD2A, DHX32, GK5, FKBP11, EHD3, HPCAL1, GNB1, VARS2, STC2, ZSCAN26, CTNNA1, FBXO44, ZNF319, CENPM, CELSR2, MDP1, HROB, STK38L, SGMS1, PRAF2, EPM2A, IL18BP, ZNF213, SH3BP2, PDXP, IL13RA1, SLC16A1, NRM, HOXC6, TLR1, MIF, CASP4, GCSH, TES, AICDA, EIF4EBP2, TMEM80, KDM4A, TIMP2, HDDC3, CISD3, KIAA1671, TAF4B, LHFPL3, GAREM2, FAM81A, EEIG2, PRF1, ENAH, APLP1, EFNB2, HSDL1, TUBB4A, SLC25A39, TONSL, WDFY1, ZNF845, MAN2A1, F13A1, CMC4, PPP6R1, YPEL3, TTLL5, MXI1, SMIM14, BMP2, NIPSNAP3A, KIF23, TOP2B, HSPE1, GATM, TCF19, ZNF432, SCML1, FHOD3, TNKS2, POLD1, VAV2, PLXND1, RNF167, PLEKHG2, USP51, LPGAT1, SOX11, LRRC37B, AASS, KIFC1, AK4, ATP10D, ACYP1, NT5DC1, ZDHHC2, DYNC1LI1, USP42, SERINC2, SNTB2, SKIL, GARIN1B, PLXNA1, UBTD2, PINK1, EFCAB11, SPRYD7, ZSWIM7, MEOX2, ZNF234, IFI35, INPP5F, RPS12, DOK4, TBC1D8, DUSP15, HAPLN3, FANCA, EXOSC5, ARHGEF6, EML2, SUPT5H, ZNG1E, NSMCE3, UTS2B, CARNMT1, MRPL37, WDSUB1, CRACD, MFGE8, CREB3L4, VEZF1, SACS, CYP2B6, PSEN1, PDK2, NGLY1, ADNP, CFAP20DC, CCDC85B, MRPS18B, LRCH2, TMEM200A, PCBD1, TP53INP1, POLR2L, FAM169A, IL1R1, DEGS1, THAP11, ZNF195, ERLIN1, ZNF804A, GFOD2, GBP3, PNOC, SH3BP5, SLC16A10, CASTOR2, SUSD3, COMTD1, TOP1, MLKL, PSAP, DAB2IP, TMEM238, PGP, RAB11FIP1, CHST9, PHF20L1, MICOS10, MTFP1, PALM, SSBP3, TMEM141, YWHAQ, DHRS4, ZNF738, BLTP3B, QDPR, SEMA4C, MLLT11, H2AJ, RRN3, MEI1, UCP2, ZBTB10, ABHD14B, MARK4, ATP5MC1, MYO19, DTX3L, RTF1, NME7, ZNF107, FAM174C, GFOD1, ERG28, NFU1, JCHAIN, SLC16A9, TTN, PCDHB2, SH2B2, IKBIP, AKIRIN2, CAMSAP1, UPP1, PABIR2, CFAP57, BOLA3, FBXO21, BDH1, ZFYVE1, RPS10-NUDT3, TMEM268, ISYNA1, ANTKMT, PHF19, TSPYL4, CNR2, CAMK4, RPL36A-HNRNPH2, WDR54, IGSF3, TRANK1, GON7, TTC7B, LZTFL1, NTN1, CERS2, JADE1, MYCBP, ASF1B, STAU2, REEP5, GCNT2, CRTAP, ZNF480, RPL13, LRRC27, ZNF85, MAD2L1, CACNB3, ZNF286A, CTXN1, JTB, GRAMD1B, NCAPD3, RAD54L, SYBU, SEPTIN6, SMC1B, TCF3, PTAFR, ZNF92, YTHDF2, CSNK2A1, PCYOX1, CSRNP2, BMP8B, GNL1, SLC25A35, CTSZ, MMS22L, DCP1B, ST6GAL1, SPIN4, TAX1BP3, BEND3
